Gene lists read by software from the paper's tables and supplementary files (Rummagene). Names were converted to human gene symbols, whatever the organism studied; row order is not kept.

Genes (572): ABCA1, ABHD14A, ACAA2, ACAD9, ACO2, ACOX1, ACSL1, ACTN1, ADAM10, ADCY4, ADGRG3, AFF4, AGK, AGO4, AHCTF1, AIMP2, AKR1B1, ALKBH5, ALOX5AP, AMD1, ANAPC5, AP1G1, APEH, APEX1, AQP9, ARFGEF1, ARFIP1, ARG1, ARHGAP24, ARHGAP25, ARHGDIB, ARID4A, ARID4B, ARIH1, ARPC2, ARPC5, ATF5, ATIC, ATP11B, ATP1A1, ATP5F1B, ATP5MC2, ATP6V1A, ATP6V1B2, ATXN1, B4GALT7, BAZ2B, BCAT1, BCL10, BCL6, BEST1, BIN1, BLZF1, C2CD5, CAB39, CALCOCO2, CALM3, CALR, CAPZA2, CASC3, CASP8, CBL, CBX1, CCNT2, CD163, CD244, CD55, CD58, CD59, CD93, CDC42, CDK14, CDS2, CEP135, CEP63, CFLAR, CHMP1B, CHMP2B, CHSY1, CHUK, CKAP5, CLEC4D, CLEC4E, CLPX, CMTM6, CNEP1R1, CNOT6, COG2, COMMD1, COMMD6, COMT, COP1, COPZ1, COX5A, COX7C, CPD, CPSF1, CREB3L2, CREB5, CREBBP, CSNK1D, CTSS, CUTA, CX3CR1, CXCL1, CXCR2, CYB5R4, CYBRD1, CYC1, CYP1B1, CYTIP, DCP2, DCTPP1, DDA1, DDIT3, DDX18, DDX39A, DDX3X, DDX56, DDX59, DECR1, DMAP1, DNAJC3, DNTTIP1, DOCK11, DPAGT1, DPP7, DUS3L, DUSP1, E2F3, ECHS1, EDF1, EEF2K, EGLN1, EIF3G, EIF3L, ELP2, EMD, EMG1, EPS15, ERLIN1, ETFRF1, ETV6, EVI2B, EXOC1, EXOC6, EXOC8, F2RL1, F5, FADD, FBL, FBXL13, FBXL15, FBXL5, FBXO11, FBXO31, FBXO33, FCGR3B, FKBP5, FOS, FPR2, FTH1, G6PC3, GAB2, GABARAPL1, GAPVD1, GBE1, GCA, GCC1, GLS, GMFG, GMPR2, GNA13, GNAI3, GNAQ, GNG2, GNPTG, GOLGA7, GOT2, GPI, GPX3, GPX4, GTF2F2, GTF3A, GUSB, H3-3B, HCST, HDAC1, HDDC3, HECW2, HERC4, HIF1A, HINT1, HK2, HLA-DMA, HMGB2, HPS6, HSD17B10, HSD17B8, HSPA1L, ICAM3, IDH3B, IFNGR1, IFRD1, IGF1R, IGF2R, IK, IL10RA, IL10RB, IL18R1, IL1R2, ILF2, ILF3, IMP4, ING1, INTS11, INTS9, IQGAP1, IRAG2, IRAK3, IRAK4, IRS2, ITPA, JAK2, JMJD1C, KARS1, KBTBD7, KCTD17, KDM6A, KIF1B, KIF5B, KIFAP3, KIFC2, KLHL2, KLHL8, LAMP2, LAMTOR3, LBR, LCK, LCP1, LDLRAP1, LEMD3, LGTN, LILRB3, LONP1, LPGAT1, LRRC41, LRRC8D, LRRK2, LSM7, LTN1, LY9, LY96, MAD1L1, MAN2A2, MAOA, MAP2K4, MAP3K2, MAP3K5, MAP3K8, MAP4K1, MAP4K4, MAPK1, MARCKS, MBD4, MBOAT1, MBOAT2, MBTPS1, MCL1, MCM3AP, MCM7, MDH2, MDM4, ME2, MEFV, MGAM, MIDEAS, MLH1, MLLT6, MME, MMP25, MNDA, MRPL15, MRPL21, MRPL24, MRPL43, MRPL46, MRPL54, MRPS15, MRPS27, MSRA, MUTYH, MYL6, MYLIP, MYO5A, NABP1, NAT10, NCF2, NCOA1, NCOA4, NDEL1, NDUFA3, NDUFA9, NDUFB11, NDUFB3, NDUFS5, NDUFS8, NELFCD, NFE2L2, NFIL3, NFKBIA, NFKBIZ, NHP2, NLRC4, NME3, NME8, NMRAL1, NOA1, NSFL1C, NSUN7, NT5C2, NUDT14, NUDT16, NUMB, NUP153, NUP210, NUP62, NUP93, OGA, ORM1, ORM2, OTUD1, P2RY8, PACSIN2, PADI4, PAK2, PAPOLA, PCF11, PCNT, PCSK7, PDE3B, PDHA1, PEA15, PELI1, PELI2, PFKFB2, PFKFB3, PFKFB4, PFKP, PGM2, PHF21A, PHF3, PIAS1, PICALM, PIH1D1, PIK3CB, PISD, PJA2, PLCG2, PMPCA, POLE4, POLR2F, POLR2I, PPIH, PPM1D, PPP1R15A, PPP1R3B, PPP4R1, PPP4R2, PRKAA1, PRKAR1A, PRMT1, PSMB1, PSMB7, PSMD6, PTEN, PTGS2, PTPN12, PUF60, QPCT, RAB11FIP1, RAB11FIP2, RAB1A, RAB21, RAB22A, RAB27A, RAB31, RAB32, RAB5A, RAB7A, RABGEF1, RAD23B, RAF1, RALB, RALBP1, RANGAP1, RB1CC1, RBM14, RBM22, RBM23, RBMS1, RBPJ, RCC2, RCSD1, RELCH, REPS2, RFFL, RGS2, RHOT1, RICTOR, RING1, RNASEL, RNF34, RNPS1, RPGR, RPL12, RPL19, RPL36, RPL39, RPL8, RPLP2, RPP21, RPS10, RPS14, RPS17, RPS19, RPS20, RPS25, RPS5, RRAGC, RRM2B, RUNX2, S100A9, SAMM50, SAMSN1, SAP18, SARS2, SCLT1, SDCBP, SEC22B, SELENOT, SELENOW, SF3A1, SF3A2, SF3B6, SH3GLB1, SHMT2, SIGIRR, SIPA1L2, SIRPA, SKAP2, SLA, SLC15A4, SLC25A28, SLC25A3, SLC25A44, SLC25A5, SLC2A3, SLC31A2, SLC36A1, SLC37A3, SLC3A2, SLC49A4, SLCO4C1, SLK, SLU7, SMG1, SNAP23, SND1, SNIP1, SNRNP70, SNRPA, SNRPD2, SNRPF, SNX10, SNX13, SNX16, SNX27, SORL1, SOS2, SPAG9, SPTLC2, SRGN, SRP68, SRPK1, SSR4, SSRP1, STAG2, STAM2, STAMBP, STING1, STK25, STX12, STX3, STX6, STX7, STXBP3, STXBP5, SYTL3, TAF7, TANK, TBC1D15, TBK1, TECR, TEX2, TEX264, TGFA, TGFBR2, THBD, TLE4, TLR2, TLR4, TMC6, TMEM127, TMEM14C, TMEM43, TNPO3, TOPBP1, TOR1AIP1, TPM2, TRAPPC6B, TREM1, TRIB1, TRIM24, TRIM39, TRMT1, TSC22D3, TSFM, TSG101, TSNAX, TSR2, TUBA1B, TUFM, TXN, UBA3, UBE2G2, UBE2W, UBLCP1, UBQLN4, UBR2, UBR5, URM1, USP10, USP15, USP32, USP4, USP8, USP9X, UXT, VAV3, VCPIP1, VMA22, VMP1, VNN1, VNN2, VPS35, VPS37C, VPS4B, VPS52, WAC, WBP4, WDR6, ZAP70, ZBTB16, ZC3HAV1, ZC3HC1, ZMPSTE24, ZMYM2, ZNF143, ZNF217, ZNF593, ZNHIT3
Column: aging-14-204075-s008.xls-Supplementary_Table7-Supplementary_Table_7_Total_of_578_genes_with_degree_values_5
Caption: plug-in in Cytoscape software, and gene degree values ≥ 5 are also shown in **Supplementary Table 7**

Genes (913): ABCA1, ABCC5, ABHD10, ABHD14A, ABHD3, ABHD5, ACAA2, ACAD9, ACAP2, ACO2, ACOX1, ACSL1, ACTN1, ADAM10, ADCK2, ADCY4, ADGRE3, ADGRG3, ADGRG5, AFF4, AGAP3, AGK, AGO4, AGTPBP1, AHCTF1, AIMP2, AKR1B1, ALDH16A1, ALG3, ALKBH5, ALKBH6, ALOX5AP, AMD1, ANAPC5, ANKRD13A, ANKS1A, ANTKMT, ANTXR2, AP1G1, APEH, APEX1, APH1B, AQP9, ARFGEF1, ARFIP1, ARG1, ARHGAP15, ARHGAP17, ARHGAP19, ARHGAP24, ARHGAP25, ARHGAP4, ARHGDIB, ARID3A, ARID4A, ARID4B, ARIH1, ARK2N, ARPC2, ARPC5, ATF5, ATIC, ATP11B, ATP13A1, ATP1A1, ATP5F1B, ATP5MC2, ATP6V1A, ATP6V1B2, ATRAID, ATXN1, AZIN1, B4GALT4, B4GALT5, B4GALT7, BASP1, BAZ1A, BAZ2B, BCAT1, BCL10, BCL6, BEST1, BIN1, BLZF1, BMX, BOLA2B, BOLA3, BRD10, BSCL2, BTBD10, BTG1, C12orf57, C1RL, C2CD5, C3orf62, C7orf25, CAB39, CALCOCO2, CALM3, CALR, CAPZA2, CARD8, CASC3, CASP8, CBL, CBX1, CCDC126, CCDC167, CCDC28A, CCL23, CCNG2, CCNT2, CCPG1, CD163, CD244, CD302, CD46, CD55, CD58, CD59, CD6, CD93, CDC42, CDK14, CDS2, CEP135, CEP19, CEP63, CFLAR, CHIC2, CHMP1B, CHMP2B, CHSY1, CHUK, CIB1, CKAP5, CLDN14, CLEC4D, CLEC4E, CLK4, CLPX, CMTM2, CMTM6, CNEP1R1, CNOT6, COG2, COMMD1, COMMD6, COMT, COP1, COPZ1, COQ10B, COX16, COX5A, COX7C, CPD, CPEB3, CPQ, CPSF1, CREB3L2, CREB5, CREBBP, CRIPT, CRISPLD2, CSGALNACT2, CSNK1D, CTSS, CUTA, CUTC, CX3CR1, CXCL1, CXCR2, CYB561D2, CYB5R4, CYBRD1, CYC1, CYP1B1, CYP4F3, CYRIA, CYTIP, DAAM2, DAPK2, DAZAP2, DCP2, DCTD, DCTPP1, DDA1, DDIT3, DDX18, DDX39A, DDX3X, DDX56, DDX59, DECR1, DENND10, DHRS3, DHRS7, DIP2B, DMAP1, DNAAF11, DNAJC3, DNTTIP1, DOCK11, DOCK5, DPAGT1, DPP7, DRAM1, DSC2, DUS3L, DUSP1, DUSP11, E2F3, EAPP, ECHDC3, ECHS1, EDF1, EEF2K, EFHC2, EGLN1, EIF3G, EIF3L, ELF2, ELP2, EMC4, EMD, EMG1, EPS15, ERGIC1, ERLIN1, ERO1A, ESYT1, ETFRF1, ETV6, EVI2B, EVI5L, EXOC1, EXOC6, EXOC8, F2RL1, F5, FADD, FAM131A, FAM76B, FAM8A1, FAR2, FBL, FBXL13, FBXL15, FBXL5, FBXO11, FBXO31, FBXO33, FBXO38, FCGR3B, FHIP2A, FKBP5, FLAD1, FNBP4, FOS, FOXN2, FPR2, FTH1, G6PC3, GAB2, GABARAPL1, GABPA, GALT, GAPVD1, GATD3, GBE1, GCA, GCC1, GDPD5, GGNBP2, GIMAP5, GIMAP6, GLS, GLYR1, GMFB, GMFG, GMPR2, GNA13, GNAI3, GNAQ, GNG2, GNPTG, GOLGA7, GOT2, GPBP1, GPBP1L1, GPI, GPR160, GPX3, GPX4, GSKIP, GTF2F2, GTF3A, GUSB, H3-3B, HAL, HBP1, HCST, HDAC1, HDDC3, HECW2, HERC4, HERPUD2, HIF1A, HIGD2A, HINT1, HINT2, HK2, HLA-DMA, HMGB2, HPS6, HSD17B10, HSD17B11, HSD17B8, HSPA1L, HSPBAP1, HYCC2, ICAM2, ICAM3, IDH3B, IDS, IER5, IFNGR1, IFNGR2, IFRD1, IGF1R, IGF2R, IK, IKBIP, IL10RA, IL10RB, IL18R1, IL18RAP, IL1R2, ILF2, ILF3, IMP4, ING1, INTS11, INTS9, IQGAP1, IRAG2, IRAK3, IRAK4, IRS2, ITGB7, ITPA, ITPRIP, IVNS1ABP, JAK2, JDP2, JKAMP, JMJD1C, JPT1, KANSL1, KARS1, KBTBD2, KBTBD7, KCNJ15, KCTD17, KCTD20, KDM3B, KDM6A, KIAA0040, KIAA0232, KIF1B, KIF5B, KIFAP3, KIFC2, KLHL2, KLHL8, KMT5B, LAMP2, LAMTOR3, LBR, LCK, LCOR, LCP1, LDLRAP1, LEMD3, LGTN, LILRA2, LILRB3, LIN7A, LITAF, LONP1, LPGAT1, LRRC41, LRRC42, LRRC8D, LRRFIP2, LRRK2, LSM7, LTB, LTN1, LXN, LY9, LY96, LZTR1, MACIR, MAD1L1, MAK, MAN2A2, MAOA, MAP2K4, MAP3K2, MAP3K5, MAP3K8, MAP4K1, MAP4K4, MAPK1, MARCKS, MBD4, MBOAT1, MBOAT2, MBTPS1, MCL1, MCM3AP, MCM7, MCTP2, MDH2, MDM4, ME2, MEFV, MGAM, MIDEAS, MIER1, MIF4GD, MINDY3, MKLN1, MLH1, MLLT6, MME, MMP25, MNDA, MORC2, MORC3, MPZL1, MRPL15, MRPL21, MRPL24, MRPL43, MRPL46, MRPL54, MRPS15, MRPS27, MSRA, MT1F, MTARC1, MTHFS, MUTYH, MXD1, MYADM, MYBPC3, MYL6, MYLIP, MYNN, MYO5A, NABP1, NAMPT, NAT10, NCF2, NCOA1, NCOA4, NDEL1, NDUFA3, NDUFA9, NDUFB11, NDUFB3, NDUFS5, NDUFS8, NECAB2, NELFCD, NFE2L2, NFIL3, NFKBIA, NFKBIZ, NGRN, NHP2, NIBAN1, NLRC4, NME3, NME8, NMRAL1, NOA1, NOSIP, NRBF2, NSFL1C, NSMAF, NSMCE1, NSUN7, NT5C2, NUDT14, NUDT16, NUMB, NUP153, NUP210, NUP62, NUP93, OGA, OGFRL1, OLAH, OPLAH, ORM1, ORM2, OSBPL2, OSBPL9, OSGIN2, OSTF1, OSTM1, OTUD1, P2RY8, PACSIN2, PADI4, PAIP2, PAK2, PAN3, PANX2, PAPOLA, PBX2, PCF11, PCMTD1, PCNT, PCSK7, PCTP, PDCD2, PDE3B, PDHA1, PDK3, PDXP, PDZD8, PEA15, PECR, PELI1, PELI2, PEX11B, PFKFB2, PFKFB3, PFKFB4, PFKP, PGM2, PHF21A, PHF23, PHF3, PHTF1, PI16, PIAS1, PICALM, PIGB, PIH1D1, PIK3CB, PIP4P2, PISD, PJA2, PLCG2, PLEKHF2, PLXDC2, PMPCA, POGK, POLE4, POLR2F, POLR2I, POMGNT1, PPFIA1, PPIH, PPM1D, PPP1R15A, PPP1R21, PPP1R3B, PPP1R3D, PPP2R3C, PPP4R1, PPP4R2, PRICKLE4, PRKAA1, PRKAR1A, PRMT1, PRUNE2, PSMB1, PSMB7, PSMD6, PTDSS1, PTEN, PTGS2, PTPN12, PTPRCAP, PTPRE, PUF60, PURB, PXYLP1, PYCR2, PYROXD2, QPCT, RAB11FIP1, RAB11FIP2, RAB1A, RAB21, RAB22A, RAB27A, RAB31, RAB32, RAB5A, RAB7A, RABGEF1, RAD23B, RAF1, RALB, RALBP1, RANGAP1, RANGRF, RASGEF1A, RASSF7, RB1CC1, RBM14, RBM18, RBM22, RBM23, RBM4B, RBMS1, RBPJ, RCC2, RCSD1, RELCH, REM2, REPS2, RESF1, RFFL, RFX2, RGS2, RHOT1, RICTOR, RING1, RIT1, RLF, RNASEL, RNF103, RNF122, RNF13, RNF141, RNF149, RNF34, RNF38, RNPS1, RP2, RPAIN, RPGR, RPGRIP1, RPL12, RPL19, RPL36, RPL39, RPL8, RPLP2, RPP21, RPP25L, RPS10, RPS14, RPS17, RPS19, RPS20, RPS25, RPS5, RPUSD3, RRAGC, RRM2B, RSBN1, RSBN1L, RSPRY1, RSRP1, RTCB, RTF2, RTN3, RUBCNL, RUNDC1, RUNX2, S100A9, SAMM50, SAMSN1, SAP18, SARAF, SARS2, SCAMP3, SCLT1, SCRN1, SDCBP, SEC22B, SELENOT, SELENOW, SENP6, SERINC1, SERPINB1, SF3A1, SF3A2, SF3B6, SFT2D1, SGSM2, SH3GLB1, SHMT2, SIGIRR, SIPA1L2, SIRPA, SIRPB1, SKAP2, SLA, SLC12A6, SLC15A4, SLC16A6, SLC20A1, SLC25A14, SLC25A23, SLC25A28, SLC25A3, SLC25A44, SLC25A5, SLC2A3, SLC31A2, SLC35E3, SLC36A1, SLC36A4, SLC37A3, SLC3A2, SLC45A4, SLC49A4, SLC52A2, SLC71A2, SLC9A8, SLC9D1, SLCO3A1, SLCO4C1, SLK, SLMAP, SLU7, SMAP2, SMCHD1, SMG1, SMIM14, SNAP23, SND1, SNIP1, SNN, SNRK, SNRNP70, SNRPA, SNRPD2, SNRPF, SNX10, SNX13, SNX16, SNX27, SORL1, SOS2, SPAG9, SPATA2L, SPTLC2, SRBD1, SRGN, SRP68, SRPK1, SSH2, SSR4, SSRP1, ST3GAL5, ST3GAL6, ST6GALNAC2, ST8SIA4, STAG2, STAM2, STAMBP, STEAP4, STING1, STK17B, STK25, STK4, STX12, STX3, STX6, STX7, STXBP3, STXBP5, SULT1B1, SVIL, SYTL3, TAF7, TANK, TBC1D14, TBC1D15, TBK1, TCFL5, TECR, TEX2, TEX264, TGFA, TGFBR2, THAP1, THBD, TIPARP, TLE4, TLE5, TLR2, TLR4, TM2D3, TM6SF1, TMBIM4, TMC6, TMC8, TMCC3, TMEM101, TMEM109, TMEM127, TMEM141, TMEM14C, TMEM167B, TMEM185B, TMEM204, TMEM256, TMEM43, TMEM59, TMX4, TNPO3, TOPBP1, TOPORS, TOR1AIP1, TP53INP1, TP53INP2, TPM2, TPST1, TRAPPC6B, TREM1, TRIB1, TRIM24, TRIM39, TRMT1, TSC22D3, TSFM, TSG101, TSHZ3, TSNAX, TSPAN2, TSR2, TTC39C, TTPAL, TUBA1B, TUFM, TUFT1, TXN, UBA3, UBE2G2, UBE2W, UBL3, UBLCP1, UBQLN4, UBR2, UBR5, UCKL1, URM1, USP10, USP15, USP24, USP3, USP32, USP36, USP4, USP8, USP9X, UXT, VAV3, VCPIP1, VCPKMT, VKORC1, VMA22, VMP1, VNN1, VNN2, VPS35, VPS37C, VPS4B, VPS52, WAC, WBP4, WDR20, WDR6, XYLT2, YTHDF3, ZAP70, ZBTB16, ZC3HAV1, ZC3HC1, ZDHHC14, ZDHHC17, ZFYVE16, ZMPSTE24, ZMYM2, ZNF106, ZNF143, ZNF20, ZNF217, ZNF281, ZNF296, ZNF33B, ZNF354A, ZNF511, ZNF516, ZNF526, ZNF593, ZNF746, ZNHIT3, ZSCAN16, ZSWIM6, ZYG11B
Column: aging-14-204075-s005.xls-Supplementary_Table4-Supplementary_Table_4_Total_of_995_genes_in_the_turquoise_module
Caption: module and their GS values and corresponding P values are described in detail in **Supplementary Table 4**

Paper: PMC9134965
